Source: Rummagene, which extracts columns of genes from supplementary tables. Genes are given as human symbols even where the study used another organism, and not in the table's order.

Genes (8): AREG GAPDH GPC3 GSDMD HGF IL18 PTGS2 SMN1
Column: HEP4-6-2340-s003.docx-0-Gene_symbol
Caption: normalized to that of the housekeeping gene, GAPDH. The primers are listed in Table **S1**  Table S1 Primer sequences used in this study  Click here for additional data file

Paper: PMC9426395
